Paper: PMC12902446
Gene lists read by software from the paper's tables and supplementary files (Rummagene). Names were converted to human gene symbols, whatever the organism studied; row order is not kept.

Column: JEX2-5-e70114.nxml-TABLE_3-Unnamed_1
Genes (13): CMKLR1, PIK3C2A, CSPG4, NPNT, MYO18A, RGMB, TNFSF8, CCDC88A, TAOK2, ZBTB33, ZFP91, CFLAR, JUN
